Gene lists read by software from the paper's tables and supplementary files (Rummagene). Names were converted to human gene symbols, whatever the organism studied; row order is not kept.

Genes (936): AANAT, ABAT, ABCA2, ABCA7, ABCB8, ABCC2, ABCC5, ABCD1, ABLIM1, ABR, ABTB1, ACAP3, ACKR3, ACP2, ACSS1, ACTN4, ACVR1, ACVR2A, ADA2, ADAM8, ADAMTS17, ADAMTSL5, ADCY7, ADCY9, ADD3, ADPRHL1, ADRB2, AEN, AFAP1L1, AGAP2, AGBL2, AGPAT4, AHNAK, AIRE, AK1, AK5, AK9, AKAP17A, AKR1C8, AKTIP, ALG1, ALG12, ALS2CL, AMIGO1, ANO8, ANO9, ANXA1, ANXA2, ANXA4, ANXA5, ANXA6, AP1G2, AP5S1, APBB1, APBB1IP, APOBEC3H, APOBR, APOL1, APOL2, AQP3, ARAP2, ARHGAP12, ARHGAP25, ARHGAP27, ARHGAP30, ARHGAP4, ARHGAP45, ARHGEF11, ARHGEF19, ARHGEF3, ARHGEF33, ARL4C, ARMC7, ARRDC2, ARRDC5, ARSA, ASCL2, ATF7, ATM, ATOSB, ATP6V0D1, ATP6V1C1, ATP6V1G1, ATP8B2, ATXN7L2, ATXN7L3, AVEN, AXIN1, B3GAT1, BAHD1, BAIAP3, BAX, BBS9, BCL9L, BCR, BET1, BFSP1, BID, BIN1, BIN2, BRSK2, BTBD19, BTN3A3, C11orf21, C12orf42, C15orf61, C16orf54, C19orf25, C19orf84, C1RL, C1orf115, C1orf21, C1orf54, C1orf56, C2orf42, C3AR1, C3orf18, C3orf49, C5AR2, CA13, CA6, CACNA1H, CACNG1, CALCOCO1, CALHM2, CALM1, CAPN15, CAPN2, CAPN8, CARD16, CARD6, CARNS1, CASP1, CASP4, CASP5, CASTOR2, CATSPER3, CATSPERB, CATSPERG, CC2D2A, CCDC102A, CCDC107, CCDC112, CCDC13, CCDC142, CCDC186, CCDC30, CCDC69, CCM2, CCND3, CCR2, CCR6, CD160, CD180, CD200R1, CD226, CD28, CD300A, CD300C, CD300LD, CD37, CD3G, CD44, CD52, CD53, CD59, CD79A, CD79B, CD8B, CDC25B, CDC42BPG, CDC42SE1, CDH23, CDHR2, CDKN1B, CEBPD, CEP164, CERKL, CETP, CFAP251, CFAP410, CFAP44, CFAP54, CFP, CHIC1, CHMP7, CHST12, CHST15, CLDN19, CLEC2B, CLIC3, CLN3, CLSTN3, CLU, CMKLR1, CNN2, CNPPD1, COMMD9, COQ10A, CP, CPAMD8, CPEB4, CPLANE2, CPTP, CR1, CRADD, CREBRF, CREG2, CRIP1, CRIP2, CROCC, CROT, CRTC1, CRYBB2, CRYBB3, CRYBG2, CSTB, CTC1, CTDSP1, CTRL, CTSA, CTSC, CTSF, CTSS, CUZD1, CX3CR1, CXCR1, CXCR3, CYB561, CYB561D1, CYBA, CYP20A1, CYP4V2, CYTH3, DCTN1, DDX60L, DEDD2, DENND2D, DENND4C, DGAT1, DGKQ, DIP2A, DIPK1B, DLK2, DMTN, DNAI2, DNAJB1, DNAJC5, DNASE1, DNASE1L1, DOCK11, DOK2, DOK6, DOP1A, DOP1B, DPEP2, DPYD, DQX1, DTX3L, DUSP7, DYNLL1, DYRK1B, DYRK2, E2F2, EHD3, ELF4, EML4, EMP3, EOMES, EPB41, EPB41L5, EPC1, EPHA4, EPHB6, EPHX1, ESYT1, EXOC6B, EYA2, EZH1, F13B, FA2H, FAABTP, FAM13A, FAM161B, FAM171A1, FAM227B, FAM234A, FAM50A, FAM78A, FAM8A1, FBXL17, FBXL8, FBXO10, FBXO2, FBXO3, FBXO44, FBXO6, FCMR, FCRL2, FCRLA, FEM1A, FGD3, FGF22, FGFBP2, FGFR2, FGR, FITM1, FLACC1, FOSL2, FOXO4, FREY1, FRMD3, FRMD8, FSD1L, FUCA1, FXYD5, FXYD7, FYB1, GABARAPL1, GABBR1, GABPB2, GALNS, GARRE1, GBA1, GBA2, GBP1, GBP3, GCNA, GDPD5, GEMIN8, GFOD2, GFUS, GIMAP2, GIMAP4, GIMAP6, GIMAP7, GIMAP8, GIN1, GIPC1, GK5, GLG1, GLIPR1, GLIPR2, GLMP, GLUL, GNPTG, GOLGA7B, GP5, GPM6B, GPR155, GPR25, GPSM3, GRAP, GRAPL, GSDMA, GTF2IRD2B, GZMM, H3C6, HCFC2, HCN2, HEATR5B, HECTD3, HELZ2, HEXD, HHAT, HIPK3, HKDC1, HPCAL4, HRAS, HS1BP3, HSD17B11, HTRA4, HYAL2, ICAM2, ICAM3, ID2, IDUA, IFIT5, IFNLR1, IGLL5, IGSF9B, IHH, IHO1, IKBKE, IKZF3, IL10RA, IL12RB1, IL17B, IL17RA, IL1R1, IL24, IL6, IL6R, IL7R, IMPDH1, INPP5K, IQCE, IQGAP2, IRF7, ISG20, ITGA10, ITGA3, ITGA4, ITGA6, ITGAM, ITGB1, ITGB2, ITGB7, ITM2B, KAT2B, KCNH2, KCNH3, KCP, KCTD6, KCTD7, KDM8, KIAA0040, KIAA0513, KIAA1671, KIDINS220, KIF19, KIF26A, KIFC2, KLF12, KLF2, KLF3, KLF8, KLHL35, KLRB1, KLRD1, KLRG1, KMT5B, KPTN, KRCC1, LAIR1, LAPTM5, LARGE2, LAX1, LBH, LDAH, LDLRAP1, LFNG, LGALSL, LIMD2, LIMS1, LIMS2, LINGO4, LINS1, LLGL2, LMAN2L, LPGAT1, LRFN3, LRP10, LRRC56, LRRC8A, LRRK2, LRRN2, LSR, LTB, LTK, LUC7L, LY6E, LYL1, LZTFL1, LZTS2, MAF, MAL, MAN1A2, MAP1A, MAP3K1, MAP3K10, MAP3K12, MAP3K5, MAP4K4, MAPK7, MAPK8IP1, MATCAP2, MBNL3, MCL1, MDFIC, MEGF6, MEGF9, MEOX1, METTL25, MFAP4, MFGE8, MFNG, MFSD1, MGAT4A, MINDY2, MKNK2, MMP23B, MOB2, MORC2, MORC3, MORN3, MOSPD3, MPEG1, MRFAP1L1, MTMR11, MVP, MXD1, MXD4, MXI1, MXRA8, MYADM, MYBL1, MYD88, MYLK2, MYO1F, NACC2, NADK, NCR3, NDRG1, NECAB3, NEDD4L, NEFL, NEU1, NHERF1, NHSL2, NIBAN2, NKG7, NLRC3, NLRP1, NMI, NMU, NODAL, NOS3, NOSIP, NPDC1, NPTX1, NR1D1, NR1D2, NRBP2, NRROS, NSG1, NSMF, NTN4, NXN, OAS1, OASL, OCM, OGDH, OLFM2, OOEP, OPTN, ORAI1, OSBPL7, OSBPL8, OSTM1, P2RY8, PAFAH2, PALMD, PARP15, PARP8, PARP9, PAXX, PBXIP1, PCARE, PCED1B, PCOLCE, PCSK7, PCYT1A, PDCL2, PDK2, PDLIM1, PDLIM2, PDP1, PDZD4, PEPD, PGAP6, PGBD2, PHACTR2, PHC1, PHF23, PHLDA3, PHLDB2, PI16, PIGV, PIK3R5, PINK1, PKDCC, PLAAT4, PLCD3, PLCL2, PLEC, PLEKHA1, PLEKHB1, PLEKHF1, PLEKHG3, PLEKHM1, PLEKHN1, PLK3, PLP2, PLXNA3, PLXNA4, PLXND1, POFUT2, PP2D1, PPP1R12C, PPP1R13B, PPP2R5A, PPP2R5B, PPP4R1, PRAM1, PREX1, PRF1, PRKACB, PRKCQ, PRKCZ, PRMT2, PRR29, PRR5, PRR5L, PRR7, PRSS8, PTGDR, PTGDR2, PTGDS, PTGER2, PTPN18, PTPN22, PTPN4, PTPN9, PTPRC, PXN, PYCARD, PYGM, PYHIN1, PYROXD2, R3HCC1, R3HDM4, RAB11FIP5, RAB29, RAB36, RAB37, RAB38, RABAC1, RABEP2, RABGAP1L, RAP1GAP2, RAP2B, RARA, RARG, RASA3, RASGEF1A, RASGRP1, RASGRP2, RASSF1, RASSF3, RASSF7, RBL2, RCAN3, RCSD1, RELL2, RENBP, RESF1, RETREG3, RGS14, RGS19, RHBDF2, RHOU, RIGI, RIPK3, RIPOR2, RLN3, RNASEL, RNF149, RNF166, ROGDI, ROPN1L, RORC, RPS6KA1, RPS6KC1, RRBP1, RSPH10B, RSRP1, RTL6, RTN4RL1, RTP4, S100A10, S100A4, S100A5, S100A6, S1PR1, S1PR4, SACK1H, SAMD3, SAMD9, SAMD9L, SAMHD1, SANBR, SAP30L, SASH3, SBK1, SCN1B, SCN9A, SDR39U1, SEC31B, SELPLG, SEMA3G, SEMA4B, SEMA6C, SERPINF1, SERPINI1, SERTAD3, SFN, SGF29, SGK3, SGSM1, SH2D3A, SH3BGRL3, SH3BP1, SH3BP5, SHFL, SHISA5, SHLD1, SIGIRR, SIGLEC16, SIRAL1, SIRT2, SIRT7, SIT1, SLAMF6, SLC10A3, SLC12A7, SLC12A9, SLC17A2, SLC17A3, SLC18B1, SLC25A20, SLC25A24, SLC25A35, SLC25A53, SLC26A11, SLC27A3, SLC30A1, SLC35A1, SLC35C1, SLC35D2, SLC35E2B, SLC36A1, SLC38A7, SLC39A13, SLC44A2, SLC46A3, SLC4A2, SLC52A2, SLC5A10, SLC61A1, SLC6A20, SLC9A9, SLFN5, SMPD1, SNTA1, SNX2, SORBS3, SORL1, SOS1, SPATA2L, SPOCK2, SPON1, SPSB1, SPTB, SRSF12, SSBP4, ST6GAL1, ST6GALNAC1, ST6GALNAC6, STAT6, STK10, STK38, STMN3, STX2, STX7, SULT1B1, SUN2, SUSD1, SYN1, SYNE1, SYNE2, SYNPO2, SYTL1, TADA2B, TAFA1, TANGO2, TAS1R3, TBC1D2, TBX21, TBXA2R, TC2N, TCN2, TCP11L2, TDRD7, TECPR1, TEF, TEPSIN, TET1, TEX264, TFR2, TGFB1, TGFBR1, TGM4, THEMIS, THEMIS2, THRA, TIAM1, TINF2, TJP3, TKTL1, TLDC2, TLE5, TLR1, TLR3, TLR4, TLX2, TMC4, TMC6, TMEM163, TMEM169, TMEM184C, TMEM190, TMEM229B, TMEM238, TMEM250, TMEM260, TMEM63A, TMEM86A, TMEM9B, TMX4, TNFRSF10A, TNFRSF13B, TNFRSF14, TNFRSF1A, TNFRSF1B, TNFRSF25, TNFSF15, TNFSF8, TNK1, TOB1, TOGARAM2, TPCN2, TPGS1, TPST2, TRAK2, TRANK1, TRAPPC14, TRAPPC6B, TREML2, TRIB2, TRIM21, TRIM3, TRIM47, TRIM5, TRIM69, TRIM8, TRMO, TRPV2, TSGA10, TSPAN14, TSPAN18, TSPAN32, TTC16, TTC22, TTYH2, TUBA8, TXLNB, UBALD1, UBL3, UBTD2, UBXN11, UBXN8, UGP2, ULK1, ULK3, UNC45B, UNC93B1, UPP1, UPP2, USF1, USP46, USP50, VAMP3, VAMP8, VCL, VILL, VIPR1, VNN2, VPS18, VPS50, VPS9D1, VSIG1, VWA7, WASHC2C, WBP1L, WDR13, WDR45, WDR86, WNT1, WNT7A, WNT9A, XG, XKR8, XPNPEP2, YPEL3, ZAP70, ZBP1, ZC2HC1C, ZDHHC17, ZFP36, ZFTA, ZFYVE28, ZKSCAN3, ZKSCAN4, ZMYM1, ZNF101, ZNF181, ZNF225, ZNF276, ZNF319, ZNF33B, ZNF407, ZNF41, ZNF513, ZNF580, ZNF582, ZNF583, ZNF594, ZNF613, ZNF683, ZNF75A, ZNF75D, ZNF778, ZNF786, ZNF831, ZNFX1
Column: 12967_2022_3729_MOESM7_ESM.xlsx-γ-retroviral_products-Unnamed_1
Caption: and identified the genes that were differentially expressed among the two groups (Additional file **7**)  Additional file 7: Table S2. Differentially expressed genes in non-transduced and transduced CAR T-cell products

Genes (1171): A1CF, AACS, AARD, AARS1, ABCA3, ABCA4, ABCC1, ABCC3, ABCC9, ABHD10, ACACA, ACAT2, ACOT12, ACOXL, ACP6, ACSL1, ACSM2B, ACSM3, ACSS2, ADAM23, ADAM9, ADAMTS13, ADAMTS16, ADAMTS7, ADAT2, ADCY1, ADGRA3, ADGRB3, ADGRD1, ADGRE1, ADIPOQ, ADM2, ADPRH, ADTRP, AFF2, AFMID, AGK, AGRN, AIG1, AK4, AK7, AKAP6, AKR1A1, ALDH1B1, ALDH5A1, ALKAL2, ALOX12B, ALPK1, ALPK2, AMZ1, ANGPT4, ANGPTL6, ANK2, ANKRD22, ANKRD28, ANKRD33B, ANKRD7, ANP32B, ANXA13, ANXA3, AOC3, APBB2, APOC1, APOM, APP, AREG, ARFGEF3, ARHGAP10, ARHGAP21, ARHGAP23, ARHGAP29, ARHGAP31, ARID3B, ARID5A, ARMCX2, ARSG, ARSI, ART3, ASAH2B, ASB13, ASB4, ASNS, ASPH, ASS1, ATAD5, ATF3, ATIC, ATN1, ATP2A1, ATP6V0A4, ATP8B4, ATP9A, ATRNL1, ATXN2L, AUH, AUNIP, B3GALNT1, BAIAP2L1, BARD1, BATF, BATF3, BCAR3, BCAT1, BCL2A1, BCL6B, BCL9, BEND6, BHLHE40, BIRC3, BLM, BLTP3A, BLTP3B, BMAL2, BMERB1, BPHL, BRCA1, BRCA2, BRME1, BSPRY, BTG4, BTNL8, BUB1B, BZW2, C12orf71, C17orf58, C17orf67, C18orf54, C1S, C1orf141, C1orf198, C2orf92, C3orf52, C4orf33, C4orf46, C4orf51, C9orf152, C9orf43, CA5A, CABCOCO1, CABLES1, CACNA1A, CACNA1D, CALCB, CALN1, CAMK2B, CASP2, CASP9, CAV1, CAVIN3, CBS, CBX5, CCBE1, CCDC149, CCDC170, CCDC171, CCDC197, CCDC6, CCDC88A, CCDC9B, CCNB1IP1, CCNB3, CCNO, CCR8, CCT6B, CD109, CD207, CD274, CD276, CD74, CD82, CDC25A, CDC25C, CDC42EP1, CDC42EP2, CDC45, CDC6, CDCA7, CDCA7L, CDH1, CDH13, CDH3, CDT1, CDYL2, CEMIP, CENPH, CENPM, CENPU, CEP170, CES3, CFAP263, CFAP45, CFAP58, CFAP91, CGREF1, CHAC1, CHAF1B, CHAMP1, CHD1L, CHEK1, CHKA, CHRM3, CHRNA6, CHSY1, CIITA, CIT, CKAP2L, CLDN1, CLDN18, CLEC16A, CLEC4D, CLEC4F, CLEC6A, CLEC9A, CLIC4, CLVS1, CMSS1, CNKSR3, COL1A1, COL25A1, COL27A1, COL28A1, COL6A3, COL6A5, COL9A2, COPG2, CORO1C, COXFA4L2, CPA2, CPAP, CPNE4, CRACD, CSF2, CSF3R, CSGALNACT1, CSTA, CTDSPL, CTH, CTNNAL1, CTTN, CTTNBP2NL, CTXND1, CXCL16, CXCL8, CXCL9, CYB5A, CYP4Z1, CYP7B1, CYS1, DACT3, DAPK1, DAPP1, DCBLD2, DCLK2, DCUN1D4, DCUN1D5, DDIT4, DDX4, DENND11, DENND2B, DENND2C, DENND4A, DEPDC7, DERL3, DESI1, DEXI, DGAT2, DGAT2L6, DGKE, DGKI, DHCR24, DHCR7, DHRS2, DIAPH3, DIO2, DIXDC1, DLG2, DLX1, DMBT1, DMC1, DMD, DMGDH, DMXL2, DNAH3, DNAJC12, DNAJC18, DNAJC5B, DNAJC6, DNHD1, DOC2B, DOK5, DPYSL3, DRD2, DTL, DTNA, DUSP10, DUSP3, DUSP4, DUT, DYRK4, EBF2, EBF4, EBI3, ECH1, ECI1, ECSCR, EDEM1, EED, EEF1A2, EGR2, EGR3, EHD4, EIF2AK4, EIF4EBP1, ELK1, ELL2, ELMOD1, ELOVL2, ENDOD1, ENOSF1, ENPP2, ENPP3, ENTREP3, EPB41L2, EPB41L4B, EPHA8, EPHB4, EPHX2, EPM2A, EPOR, EPRS1, ERC2, ERI2, ERICH6, ERLIN1, ERLIN2, ERMN, ETS2, ETV5, ETV6, EVC, EVI5, EXD1, EXD2, EXO1, EXPH5, EXT1, FADS2, FAH, FAHD2A, FAHD2B, FAM135A, FAM162A, FAM163A, FAM167A, FAM227A, FAM241A, FAM241B, FAM78B, FAM89A, FANCB, FANCD2, FANCI, FAP, FARP2, FASN, FBLN7, FBXO15, FBXO27, FBXO36, FBXW12, FCGR2A, FDFT1, FDPS, FERMT2, FEZ1, FFAR3, FGF16, FGF6, FGF9, FGFR1, FGGY, FIGLA, FIGNL1, FLOT1, FLT1, FLVCR1, FMNL3, FN1, FN3KRP, FOXL1, FREM2, FRMPD4, FTCDNL1, FTH1, FUS, FZD6, GAB2, GAD1, GALNT16, GALNT18, GARNL3, GCA, GCAT, GCG, GCK, GCM1, GCNT1, GCSAM, GINS1, GINS4, GJA10, GJA3, GJB2, GJB6, GK, GLDC, GLRA2, GNA12, GNA15, GNAI1, GNG12, GNG4, GNG8, GOT1, GPR162, GPR174, GPR19, GPR37, GPT2, GPX4, GRAMD1B, GRB10, GRIN1, GRK3, GSDME, GSG1L, GSTA4, GXYLT2, H4C9, H6PD, HADH, HBS1L, HCAR1, HDAC7, HDIP1, HECW2, HELLS, HEYL, HHLA2, HIPK2, HIVEP1, HK2, HLTF, HMCN1, HMGCR, HMGCS1, HMGN3, HMGXB4, HMSD, HNF1B, HORMAD2, HPDL, HPRT1, HRH2, HROB, HSD17B12, HSD17B8, HSF2BP, HSPA4L, HTR7, HUWE1, HYDIN, IARS1, ICAM1, IDH3A, IER3, IGSF10, IGSF3, IL12RB2, IL17REL, IL1A, IL1RAP, IL1RN, IL21, IL23R, IL2RA, IL31RA, IL36A, IL4I1, ILDR1, IMPA2, IMPDH2, ING2, INHBC, INPP5F, INSC, INSIG1, IPO5, IRAK2, IRAK3, IRF2BP2, IRF4, ISX, ITGA9, ITGB1BP2, ITPR1, JCAD, JDP2, JMY, KANTR, KAZN, KCNC4, KCNG1, KCNJ5, KCNK5, KCNMA1, KCNMB4, KCNT2, KCTD16, KCTD19, KDM4D, KHDRBS1, KHK, KIAA1217, KIAA1958, KIF1A, KIF25, KIF2A, KIRREL3, KITLG, KLHDC9, KLK1, KMT2A, KNTC1, KREMEN1, KRT7, KRT85, KRT86, L3MBTL1, LAG3, LAYN, LDLRAD4, LEPR, LETM2, LGALS14, LHFPL6, LIF, LIFR, LIG1, LIN7A, LIPI, LMAN1, LNP1, LONP1, LONRF1, LOXL3, LPAR4, LPIN3, LPO, LRCH1, LRP2, LRRC31, LRRC36, LRRC8B, LVRN, LY86, LYPD6B, LYPD8, LYRM1, LYRM4, M1AP, MAD2L1, MAEL, MAGEF1, MAGI1, MAML3, MAMLD1, MAOA, MAP1B, MAP1LC3B2, MAP7D2, MAPK8, MASTL, MATN4, MBTPS2, MCIDAS, MCM2, MCM4, MCM6, MCM8, MCTP2, MDC1, ME1, MERTK, MGAT5B, MICAL2, MICALL2, MID1, MID1IP1, MISO1, MIX23, MKI67, MKX, MLXIPL, MMAB, MNAT1, MND1, MNX1, MOB1B, MOB3B, MORN5, MPO, MPP1, MPZL1, MRPL37, MSH6, MSMO1, MSRB2, MTFR2, MTHFD1, MTHFD1L, MTHFD2, MTSS1, MTUS1, MTX3, MUC5AC, MVK, MYB, MYBL2, MYEF2, MYH10, MYH6, MYH7, MYO18B, MYO1A, MYO1B, MYO3B, MYOF, MYPN, MYRIP, MZB1, MZT1, NAB1, NAB2, NAF1, NAGA, NAMPT, NAP1L1, NARS2, NAV1, NBPF9, NCAPD3, NCS1, NDFIP2, NDST2, NDST3, NECTIN3, NEIL2, NEK3, NEMP1, NET1, NEURL3, NFAM1, NFASC, NFE2L3, NFIA, NFIL3, NFKB2, NFKBIA, NHS, NINJ1, NIPSNAP3B, NKD1, NLN, NMNAT3, NOSTRIN, NOTUM, NOX3, NPAS2, NPHP1, NPM3, NR4A1, NR4A2, NR4A3, NR5A2, NRARP, NREP, NRIP3, NRP1, NRTN, NSD2, NSUN7, NT5DC4, NT5M, NTN1, NTNG2, NTRK2, NUDT8, NUP155, NUP58, NWD2, NYX, OBSL1, OCRL, OCSTAMP, ODAD4, ODAPH, ODF1, OLIG3, OPLAH, OR8S1, ORC1, ORC3, ORC6, OSBPL10, OSBPL6, OTX1, P2RX7, P4HA2, PAAF1, PABIR2, PABPC1, PABPC4, PAICS, PAK3, PALLD, PANX2, PAPPA, PARD3, PARVB, PASK, PBX4, PCBP2, PCBP3, PCCB, PCOLCE2, PCYT1B, PDE4DIP, PDE8A, PDE9A, PDGFA, PDK3, PDSS1, PELI1, PEX5L, PFDN2, PFKM, PGBD5, PGLYRP3, PGLYRP4, PHEX, PHF24, PHGDH, PHKA1, PHLDA1, PHLDA2, PHLPP1, PIK3CB, PIP, PIP5K1B, PIR, PITPNB, PITPNM3, PJVK, PLA1A, PLAGL1, PLAGL2, PLAT, PLBD2, PLD1, PLOD2, PLTP, PMAIP1, PMFBP1, PNPLA3, POC1A, POC1B, POLA2, POLD1, POLD2, POLD3, POLQ, POLR2A, PON2, POU2AF2, PPARG, PPAT, PPEF1, PPFIBP1, PPP4R4, PRELID3A, PRIM1, PRKDC, PRKG1, PRLR, PRODH, PROS1, PROSER1, PRPS2, PRRT3, PRXL2A, PSAT1, PSD, PSMG1, PSPH, PSTPIP2, PTGES, PTGFRN, PTGIR, PTGR1, PTGS2, PTMS, PTN, PTPDC1, PTPN14, PTPN3, PTPRG, PTPRU, PURB, PXDC1, PXK, PYCR1, PYGL, QDPR, QPCTL, RAB3B, RAB3D, RAB3GAP1, RAD18, RAD21, RAD21L1, RAD51, RAD51AP1, RAD54L, RAPGEF3, RASD1, RBFOX2, RBM20, RBMS3, RBPJ, RBPJL, RCL1, RDH10, RDM1, RDX, REEP2, RELB, RERE, RFC1, RFC2, RFC3, RFC4, RFLNA, RFX2, RFX5, RGL1, RGS1, RGS13, RGS16, RGS21, RGS6, RHCE, RHEBL1, RHOC, RIMKLA, RIOX2, RIPK4, RIPOR1, RMI1, RMI2, RND1, RNF122, RNF125, RNF207, RNF208, RNF223, RPL39L, RPL3L, RPP30, RPRD1B, RPS6KA2, RRAD, RRM2, RTL8B, RTTN, RUMY1, RUMY2, RUMY4, RUSC2, RXRG, RYBP, SALL4, SAMD4A, SAMD5, SARDH, SASS6, SCARB1, SCCPDH, SCD, SCMH1, SCML2, SCN11A, SCPEP1, SDC4, SDCBP2, SDK1, SEC11C, SEC14L3, SEC61A2, SEC63, SECTM1, SERTAD2, SESN2, SETD7, SFI1, SFTPA1, SFXN1, SGK1, SGMS2, SGPP2, SH2D4A, SH2D6, SH3BGR, SH3PXD2B, SHC4, SHMT2, SIAH1, SIAH2, SIAH3, SIGLEC1, SIM1, SIM2, SIRPG, SIX1, SIX4, SLAIN1, SLC12A1, SLC12A8, SLC16A14, SLC1A5, SLC22A17, SLC22A4, SLC23A1, SLC25A1, SLC25A36, SLC25A44, SLC26A8, SLC27A2, SLC27A5, SLC28A3, SLC30A8, SLC35D3, SLC35F2, SLC37A3, SLC3A2, SLC41A2, SLC47A1, SLC48A1, SLC7A1, SLC7A11, SLC7A5, SLC8A1, SLC8A3, SLC9A5, SLC9A7, SLC9C1, SLIT3, SMAP2, SMCO2, SMIM10, SMIM24, SMIM45, SMLR1, SMPDL3A, SMYD5, SNAPC1, SNRPA1, SNX10, SNX9, SORCS2, SOWAHC, SOX4, SP5, SP6, SPAG1, SPAG4, SPATA24, SPATA31H1, SPIN1, SPINK8, SPINT2, SPIRE1, SPNS3, SPON2, SPRY1, SPRY4, SPSB4, SPTBN2, SPX, SQLE, SREBF2, SRGAP1, SSH1, SSUH2, ST3GAL3, STAC3, STAP1, STARD13, STARD4, STAT1, STC1, STC2, STRA8, STRIP2, STX1B, STXBP1, SUOX, SV2A, SVIP, SYCP1, SYCP2L, SYNGR3, SYPL1, SYTL3, TAC3, TAF4B, TARBP1, TASL, TBC1D16, TCF7L2, TDO2, TDP1, TEC, TEKT3, TEKT5, TENM3, TERT, TESMIN, TEX15, TICRR, TIFA, TIMM10B, TIPIN, TK1, TKT, TLCD5, TLN2, TLR5, TM6SF1, TMC1, TMCC2, TMEM132C, TMEM170B, TMEM178A, TMEM198, TMEM237, TMEM243, TMEM247, TMEM267, TMEM45A, TMEM64, TMEM8B, TMEM92, TMEM97, TMIGD3, TMPRSS2, TMPRSS6, TNFAIP3, TNFRSF11A, TNFRSF4, TNFRSF9, TOMM34, TOP1MT, TOX2, TRAF3, TRAP1, TRIB1, TRIB3, TRIM16, TRIM43, TRIM45, TRPC1, TRUB1, TSKU, TSPAN11, TTBK1, TTC23, TTC23L, TTC28, TTC7B, TTC8, TTF1, TTF2, TUBB6, TUBE1, TWSG1, TXNDC8, TYMS, UAP1, UBE2T, UCK2, ULBP1, UNC5C, UNG, USP12, USP14, USP22, USP43, USP51, UTP4, VASH2, VAX2, VDAC1, VDR, VEGFA, VIPR2, VLDLR, VSTM4, WARS1, WASF3, WASL, WDHD1, WDR27, WDR31, WDR76, WDR93, WNK2, WNT2B, WNT5B, WRN, XDH, XKRX, XPO5, XPOT, XRCC2, YBX3, YES1, ZBED3, ZC3H12C, ZC3H12D, ZC3H7A, ZC3HAV1L, ZDHHC9, ZFP69B, ZG16B, ZGRF1, ZNF19, ZNF267, ZNF273, ZNF280B, ZNF280C, ZNF282, ZNF331, ZNF334, ZNF391, ZNF43, ZNF438, ZNF483, ZNF496, ZNF519, ZNF57, ZNF697, ZNF704, ZNF726, ZNF736, ZNF738, ZNF768, ZNF827, ZNF90, ZNRF1, ZNRF3
Column: 12967_2022_3729_MOESM7_ESM.xlsx-γ-retroviral_products-Unnamed_10

Genes (85): ABR, ACOT11, AGPAT4, ALDH3A2, ANXA4, APOBR, ARAP3, ARK2C, ATG9B, ATP1A1, AXIN1, BID, BIN2, C15orf61, C7orf57, CALM1, CAMKK1, CCDC69, CD300C, DMTN, DUSP7, EMP1, ERBB3, F2RL3, FOSL2, FOXP3, FXN, GALNT6, GNPTAB, GPR150, GRK6, GSR, HOMER2, IMPDH1, INF2, IRAK1, ITGAM, KAT2B, KIF9, KLF2, KLF8, LAIR1, LIMS2, MAN1C1, MAP7, MOSPD3, MYADM, NCR3, NIBAN2, NOS3, NT5C, P3H4, PCSK6, PDLIM2, PLEKHN1, PRR29, PTGER2, PTPN4, RRBP1, RRS1, RSPH10B, S100A10, SAMHD1, SH3BGRL3, SHLD2, SIGLEC9, SLC35C1, SLC36A1, SLC4A8, SLC6A6, SMAD7, SOCS2, SPOCK2, STK10, SUSD1, TFR2, TGFB1, TGFBR1, THEM4, TIMM13, TLR2, TTYH2, UBXN8, UNC93B1, UPP1
Column: 12967_2022_3729_MOESM7_ESM.xlsx-lentiviral_products-Unnamed_1

Genes (110): ADAM28, AFF2, ALCAM, ALPK1, ALPK2, ANK2, ARHGAP10, ATP10B, BEND6, BIRC3, BTN2A2, C1QTNF1, C1orf141, CADM3, CBLN3, CCDC141, CCL1, CCR8, CD74, CDH1, CHRNA6, CIITA, COL1A1, COL6A1, CTDSPL, CTTNBP2NL, CYP7B1, CYS1, DGKI, DMD, DNAJC5B, ELL2, ENPP2, EPB41L2, EPB41L4B, ESRP1, FAAH2, FAM171B, FBP2, GALNT14, GCA, GK, GPR174, HIVEP1, HMSD, IFIH1, IGSF23, IL17REL, IL21, IL23R, IL31RA, KCNA1, KCNMA1, KRT7, KRT86, L3MBTL4, LHFPL6, MATN4, MGAT5B, MITF, MMP9, MYH7, MYO1B, NEURL3, NFE2L3, NFKB2, NFKBIA, NR4A3, NR5A2, NTNG2, OPCML, PGLYRP3, PGLYRP4, PLA1A, PLA2G4C, PTPN3, RASSF4, RBPJL, RELB, RFX5, RGL1, RGS1, RGS16, RNF207, SCN11A, SDC4, SH3RF2, SLC28A3, SLC41A2, SMCO2, SPSB4, SPX, ST8SIA1, TANK, TASL, TLR5, TMEM200A, TMEM232, TNFRSF9, TNFSF10, TOX2, TP63, TSHB, TSPAN33, TTN, ULBP1, ULBP2, VCAM1, WNT2B, WNT5B
Column: 12967_2022_3729_MOESM7_ESM.xlsx-lentiviral_products-Unnamed_9

Genes (7): ASPM, CARD8, CCM2, JMJD4, NUP50, RPL13A, TNPO2
Column: 12967_2022_3729_MOESM8_ESM.xlsx-Sheet1-Symbol
Caption: events, we did find several interesting vector integration sites in some products (Additional file **8**)  Additional file 8: Table S3. Differential alternative splicing transcripts with viral integration

Genes (76): ACADM, ACOT13, AFG2B, ATP5F1A, BTN2A1, CA13, CD53, CDC23, CES4A, CETN3, CHI3L1, CNTN5, CPNE1, CSPG5, DTHD1, DYNLT2, EMC3, ETAA1, EXD2, FLAD1, FOXI3, FXYD5, GALC, GET3, GKN1, GPR63, HELB, IL13RA1, IL1RAP, ITGAV, LAP3, LSM8, LTV1, MAN2A2, MID2, MMAB, PAN2, PDAP1, PIGP, PIGR, PMPCA, POMP, PROC, PSKH1, PSMB5, PTPN6, RBM45, REN, RMND5A, RNF8, RPA3, RSPH9, SASS6, SELENOT, SFPQ, SHPRH, SLC2A3, SLC35B3, SMPX, SRRD, SRSF4, SSMEM1, SSR2, SURF1, TLCD2, TMEM250, TRAF6, TRIM49, TRNT1, TSG101, UBA1, ZDHHC17, ZNF248, ZNF25, ZNF727, ZNF805
Column: 12967_2022_3729_MOESM9_ESM.xlsx-Sheet1-Differential_integration_events_at_gene_loci_based_on_clinical_outcomes
Caption: clinical outcome was associated with integration into specific genes (Fig. 7B–D and Additional file **9**)  Additional file 9: Table S4. Differential integration sites at gene locus based on clinical outcomes

Genes (70): ACAT2, ACVRL1, AIRE, ANAPC11, ANKMY2, ANKRD40, ATP1B1, BCL6B, BRPF3, C1QBP, C1orf159, C21orf91, C9orf40, CD180, CD300E, CDK5RAP1, COPZ1, DDA1, DNAJB5, DRD3, F2R, FA2H, FAM78A, GATD1, GTF2B, GTF2F1, GTPBP10, HMGCS1, KDELR1, KDM5C, KLC1, KLHL11, KLHL3, KYAT1, L1CAM, MBL2, MC5R, NAA30, NABP1, NMI, ORC2, PAPOLG, PARD6B, PIAS2, PLOD2, PRMT6, RARS1, RNASEL, RPL37, RRP9, RUSF1, RXYLT1, SKIC2, SLC26A2, SLC26A5, SNRNP40, SPRING1, SUMO3, TAF1C, TMLHE, TNFRSF1A, TTYH1, UBE2T, VKORC1L1, WDR31, ZMYM5, ZNF117, ZNF234, ZNF528, ZNF624
Column: 12967_2022_3729_MOESM9_ESM.xlsx-Sheet1-Unnamed_2

Genes (68): ADPRS, AKR1A1, AQP3, ARRDC4, ATP1B1, B3GALT6, BBS12, C11orf97, C1QTNF2, CBX3, CCNB2, CDC50A, CHRNB1, CLU, CNBP, DEF6, DMRT3, DUS4L, DUSP12, ETNK1, GLRX2, GLS2, GNL3L, GRPEL1, GTPBP2, HBEGF, HBP1, HENMT1, HYLS1, ISOC2, KCTD13, MBL2, MCUR1, MID2, MORN2, NAT2, PRMT6, PTMA, RNF151, ROPN1, RUNDC1, SARAF, SLC12A1, SLC25A39, SLC2A3, SLC4A1, SPIN1, STC2, STK17B, TBATA, TERB2, TMEM270, TMEM41B, TNFRSF11B, TNNI3, TRIM38, TSLIG3B, UBE3A, UPRT, URM1, VEGFD, VWDE, ZC3H6, ZIC3, ZNF117, ZNF384, ZNF398, ZNF727
Column: 12967_2022_3729_MOESM9_ESM.xlsx-Sheet1-Unnamed_4

Genes (7): ATP1B1, MBL2, MID2, PRMT6, SLC2A3, ZNF117, ZNF727
Column: 12967_2022_3729_MOESM9_ESM.xlsx-Sheet1-Unnamed_6

Genes (207): ACADM, ACAT2, ACOT13, ACVRL1, ADPRS, AFG2B, AIRE, AKR1A1, ANAPC11, ANKMY2, ANKRD40, AQP3, ARRDC4, ATP1B1, ATP5F1A, B3GALT6, BBS12, BCL6B, BRPF3, BTN2A1, C11orf97, C1QBP, C1QTNF2, C1orf159, C21orf91, C9orf40, CA13, CBX3, CCNB2, CD180, CD300E, CD53, CDC23, CDC50A, CDK5RAP1, CES4A, CETN3, CHI3L1, CHRNB1, CLU, CNBP, CNTN5, COPZ1, CPNE1, CSPG5, DDA1, DEF6, DMRT3, DNAJB5, DRD3, DTHD1, DUS4L, DUSP12, DYNLT2, EMC3, ETAA1, ETNK1, EXD2, F2R, FA2H, FAM78A, FLAD1, FOXI3, FXYD5, GALC, GATD1, GET3, GKN1, GLRX2, GLS2, GNL3L, GPR63, GRPEL1, GTF2B, GTF2F1, GTPBP10, GTPBP2, HBEGF, HBP1, HELB, HENMT1, HMGCS1, HYLS1, IL13RA1, IL1RAP, ISOC2, ITGAV, KCTD13, KDELR1, KDM5C, KLC1, KLHL11, KLHL3, KYAT1, L1CAM, LAP3, LSM8, LTV1, MAN2A2, MBL2, MC5R, MCUR1, MID2, MMAB, MORN2, NAA30, NABP1, NAT2, NMI, ORC2, PAN2, PAPOLG, PARD6B, PDAP1, PIAS2, PIGP, PIGR, PLOD2, PMPCA, POMP, PRMT6, PROC, PSKH1, PSMB5, PTMA, PTPN6, RARS1, RBM45, REN, RMND5A, RNASEL, RNF151, RNF8, ROPN1, RPA3, RPL37, RRP9, RSPH9, RUNDC1, RUSF1, RXYLT1, SARAF, SASS6, SELENOT, SFPQ, SHPRH, SKIC2, SLC12A1, SLC25A39, SLC26A2, SLC26A5, SLC2A3, SLC35B3, SLC4A1, SMPX, SNRNP40, SPIN1, SPRING1, SRRD, SRSF4, SSMEM1, SSR2, STC2, STK17B, SUMO3, SURF1, TAF1C, TBATA, TERB2, TLCD2, TMEM250, TMEM270, TMEM41B, TMLHE, TNFRSF11B, TNFRSF1A, TNNI3, TRAF6, TRIM38, TRIM49, TRNT1, TSG101, TSLIG3B, TTYH1, UBA1, UBE2T, UBE3A, UPRT, URM1, VEGFD, VKORC1L1, VWDE, WDR31, ZC3H6, ZDHHC17, ZIC3, ZMYM5, ZNF117, ZNF234, ZNF248, ZNF25, ZNF384, ZNF398, ZNF528, ZNF624, ZNF727, ZNF805
Column: 12967_2022_3729_MOESM9_ESM.xlsx-Sheet2-Group1_Higher_enrichment_in_non-responders

Genes (6): CD19, CD22, FGFR4, SLAMF7, TNFRSF17, TNFRSF8
Column: 12967_2022_3729_MOESM6_ESM.xlsx-Sample_Information-Target
Caption: targeting different antigens manufactured with lentiviral vectors, 24 manufactured with γ-retroviral vectors (Additional file **6**)  Additional file 6: Table S1. Characteristics of CAR T-cell products

Paper: PMC9644589
